Source: Rummagene, which extracts columns of genes from supplementary tables. Genes are given as human symbols even where the study used another organism, and not in the table's order.

Genes (5): SP4, SP2, SP5, SP3, SP1
Column: es3c08364.nxml-Table_1-Sampling_Point

Paper: PMC10976896
